Paper: PMC7989210 (part 3 of 3)
Source: Rummagene, which extracts columns of genes from supplementary tables. Genes are given as human symbols even where the study used another organism, and not in the table's order.

Column: 13148_2021_1043_MOESM17_ESM.xlsx-Supplementary_Table_9-Ensembl_ID
Caption: 11 non-myocyte cell types as revealed by recent single-cell studies in the heart [16, **17**]  Additional file 17: Table S9 The acetylation and mRNA expression levels of included cell-type-specific markers
Genes (125): GZMB ATP2A2 CD79A PLN PDGFRL CD3G LAT HPGD MEOX1 HP ABI3BP S100A8 CTSW MGLL MYH6 ADAMTS5 LGALS3 CLEC4D NRIP2 S100A9 CD79B MACROH2A1 PECAM1 ACTC1 MYH11 PRG4 NAPSA KDR GSTM5 CD3E COLEC11 HEYL HDC HCAR2 TCF7 GZMA TPM1 MYL3 DKK3 DPEP1 P2RY6 LMNB1 BANK1 MYOZ2 RYR2 TNNC1 PDGFRA MS4A7 STMN1 VTN NRN1 CCR7 GPIHBP1 CSF3R DES SKAP1 MS4A1 PLP1 MYLK COG7 DAB2 PCP4L1 CNP MEDAG STEAP4 MUSTN1 KCNA1 LAMB1 TNNI3 ASPA MRC1 CCR2 FCMR NPPA SNCG NKG7 TTN KLRK1 LAMC1 TAGLN SLPI TCF21 CCL5 MYOM1 PLBD1 CASQ2 PLAC8 MYL2 MAF CDH5 KCNJ8 MYO1B ITK RNASE6 LMOD1 MDK P2RY14 GFRA3 KLRD1 GNB4 NHERF2 EGFL7 LY6D ABCC9 PCSK6 LEF1 ENTPD2 WIF1 F13A1 NAAA GPR37L1 IL7R TBX20 RGCC EMCN MYBPC3 CD55 TNNT2 CD3D CKMT2 FRZB ADGRE1 CD247 S100B C3AR1

Column: 13148_2021_1043_MOESM17_ESM.xlsx-Supplementary_Table_9-SYMBOL
Genes (126): STEAP4 TCF7 PLN LMOD1 PLBD1 MS4A7 PLP1 MYLK HEYL ABI3BP DPEP1 MUSTN1 SLPI GSTM5 NPPA MRC1 MYH11 WIF1 STMN1 NKG7 LEF1 MGLL TTN DKK3 HPGD MEDAG HCAR2 PCP4L1 F13A1 EMCN CTSW RNASE6 PLAC8 CSF3R COLEC11 P2RY14 RYR2 TNNT2 KCNA1 GFRA3 C3AR1 LAMB1 CCR7 LAT ADAMTS5 NHERF2 MAF COG7 KLRD1 SKAP1 PRG4 MYOZ2 S100A8 RGCC CASQ2 NRIP2 MACROH2A1 CD79A LAMC1 GPR37L1 CD3G MEOX1 CD55 ITK CD79B ABCC9 TNNI3 ASPA CLEC4D MYH6 CKMT2 GZMA KLRK1 NAPSA ACTC1 MYL2 BANK1 PDGFRA ADGRE1 MYBPC3 MDK TAGLN NAAA TBX20 MS4A1 DAB2 PECAM1 MYL3 TNNC1 CD247 GZMB TCF21 CNP HDC VTN LMNB1 PCSK6 FCMR IL7R SNCG GPIHBP1 CCL5 P2RY6 S100B EGFL7 GNB4 FRZB HP KDR MYO1B DES LGALS3 CD3E PDGFRL NCR1 ATP2A2 TPM1 NRN1 CD3D CDH5 LY6D KCNJ8 CCR2 S100A9 MYOM1 ENTPD2
